Paper: PMC8975815
Source: Rummagene, which extracts columns of genes from supplementary tables. Genes are given as human symbols even where the study used another organism, and not in the table's order.

Column: 41419_2022_4733_MOESM1_ESM.docx-0-Primer_name
Caption: the negative control, and the upstream and downstream primer sequences were showed in Table **S1**  Supplement materials
Genes (16): MALT1, JUN, HSP90AB1, CD44, CDC42, TRAF6, UBC, KRAS, PPP2CA, CCND1, CSNK1D, BTRC, PPP2R1B, GAPDH, CDC42EP3, HSP90AA1

Column: 41419_2022_4733_MOESM1_ESM.docx-1-First_antibody
Caption: the negative control, and the upstream and downstream primer sequences were showed in Table **S1**  Supplement materials
Genes (12): MELK, CSNK1D, CDC42EP3, HMGB1, PPP2CA, PROM1, GAPDH, CD44, CCND1, TLR4, TRAF6, SOX2
